Paper: PMC13740293
Source: Rummagene, which extracts columns of genes from supplementary tables. Genes are given as human symbols even where the study used another organism, and not in the table's order.

Column: 41467_2026_78365_MOESM6_ESM.xlsx-Sheet1-Inflammation
Genes (411): IL1R2 NFE2L2 RB1 SETD4 CCL5 CD40LG AKT1 LRFN5 ETS1 NAPEPLD KRT16 CCL19 TRIM55 DAGLA SETD6 IL1A NLRP1 TIRAP NFKBIB FPR2 PTGDR BMP6 APP IL17RC MAS1 ELF3 RICTOR IL20RB C1QTNF12 PLA2G3 MAP2K3 PLD3 C2CD4A POLB CCL24 IL10 IL1RN ALOX5AP CXCL11 ABCD1 TIPE2 HYAL2 TNFSF4 MDK TREM1 IRAK2 SPATA2 AKNA HIF1A CCL26 IFNG FANCA IL33 IL17D PARK7 HMGB2 KNG1 CMKLR1 ACKR1 NRROS NXPE3 SCYL3 CLOCK TNFAIP6 ASH1L C2CD4B CMA1 GPS2 NDFIP1 DAGLB MAPK14 PLAA LETMD1 TICAM1 CCL23 PLA2G10 ELANE NFKB1 KPNA6 BAP1 MCOLN2 STAT3 RARRES2 PLA2G2D GHRH TRPV4 CYP26B1 IL17F ALOX15 IFI35 CEBPB IRF3 REL TNFRSF4 ADCY5 OTULIN APOD PROC TNFAIP3 TLR6 CDH5 LBP CXCR6 ISL1 IL6 LYN GIP KIT IL36G C5 ADCY4 DNASE1 CCL25 CCL27 F2 GPX1 NKIRAS2 FFAR2 CSF1 PTGFR SOD1 BCL6 NMI IGF1 TCIRG1 AGER CCL22 GPR32 NR1H4 CYBA PTGIS IL36B DUOXA2 NLRC3 CRHBP PLD4 AGTR2 FUT7 CCL8 PLCG2 PXK PTGER4 NT5E CCL7 IL4 SCNN1B CCN4 IL31RA CD6 SOCS3 SMAD1 RORA CCR4 DNASE1L3 MMP8 SUCNR1 THBS1 BMP2 FFAR4 SNCA GPR4 APOE ADIPOQ ACVR1 TOLLIP TNC ADCY2 FABP4 STK39 TLR10 FASN RABGEF1 CCR2 PTN IL13 TNIP1 NINJ1 KARS1 PPBP LEP LACC1 IL17RA ECM1 ACKR2 PJA2 LPCAT3 CD40 RELA IL38 PIK3AP1 TYRO3 PLP1 IL2 NOTCH2 CD200R1 PTGS1 HP ADCY6 IL23A CHID1 SPHK1 GPSM3 SELP MS4A2 C5AR2 HMGB1 LRRC19 AP3B1 NLRP6 PYCARD ITIH4 WDR83 SHARPIN NLRP10 CCL16 DUSP10 LTA NLRP7 GPER1 BMPR1B CSRP3 MMP26 CD81 TNF TLR9 NOS2 NR1D1 IL17A SOCS5 CD47 RASGRP1 TRADD HYAL3 TIMP1 CCR5 IL17B IL12B CHI3L1 CCL17 MEFV FOXP3 PBXIP1 PPARA CALCA CXCR3 CCL18 CCR1 UMOD FNDC4 CXCL17 CYSLTR1 LDLR CCL1 CCL20 NOD2 F2R SEMA7A OSM ESR1 STING1 S100A8 TLR7 ZFP36 MACIR PGLYRP2 FOXF1 APPL2 INS PSMA1 MVK SERPINE1 TRAF3IP2 MFHAS1 LOXL3 METRNL MCPH1 TUSC2 RHBDD3 ABI3BP CCR7 WNT5A PTAFR C3 PF4 IDO1 BDKRB2 IL17RE PSMB4 BST1 AXL NLRX1 PBK CCL13 SMAD3 AFAP1L2 NFKBIA ADA NR1D2 HRH4 CD200R1L CAMK2N1 ALOX5 LIPA IL22RA2 CCR3 ADORA1 IL1B IL36RN NOTCH1 S1PR3 MTOR ITGB6 LILRA5 CX3CL1 SLC11A1 IL1R1 PTGES PDCD4 RIPK1 CELA1 JAK2 SCN9A ENPP3 MKRN2 CXCL12 TLR3 TLR1 PTPN2 CARD9 CCL28 ADCY7 CLEC7A NLRP12 IL17C NR1H3 FN1 VNN1 CSF1R ADAM8 IL4R GIT1 EPHA2 PTGIR CRH CCN3 STAT5B IL37 ANXA1 JAM3 VIP KRT1 DPEP1 S100A9 IL33R ABHD12 DUOXA1 WFDC1 GHSR IL18 FANCD2 ZC3H12A MYD88 CHIA APPL1 HMOX1 CXCL1 GATA3 ADORA2B DEFB114 APOA1 TGFB1 LIAS IL36R SIGLEC10 TBXA2R ANKRD42 HYAL1 TAC1 CYLD ADCY1 MAPKAPK2 CXCL10 IL5RA IL36A GRN ADCY3 ADCY8 TNFRSF1A CD28 ACER3 EIF2AK1 CD14 B4GALT1 TREM2 TLR8 DROSHA LPL AHSG HGF F3 GPR17 CASP4 PTGS2 HAMP TNFRSF1B TLR4 ADAMTS12 CXCL14 RBPJ SBNO2 TLR2

Column: 41467_2026_78365_MOESM6_ESM.xlsx-Sheet1-Viral_Bacterial_Response
Genes (347): CXCL8 THOC7 NOS1 CD14 CD74 ABCA1 ADAM9 AKAP1 CTSG CXCL6 TRIB1 CMPK2 CPS1 PRDX3 AZU1 CEBPB CXCL10 ZBED1 SMPD1 GPR15 NLRP6 IST1 CLEC5A PLSCR3 CXCL1 SPINK5 VPS4B IFIT1 JUN MAML1 TICAM1 IL1B MAPKAPK2 CAMP LY96 GPX1 CCR7 SMARCA4 SCNN1B CHMP7 PGLYRP2 IL12RB2 HMGB2 NRP1 NECTIN1 TMPRSS4 IGF2R KLK8 DPP4 CHMP5 ACOD1 PGLYRP3 DAB2IP INPP5K HMGA2 CHMP4C TPCN1 ARL8B SMAD6 MRC1 ITGAV SNX3 SEMG2 DDX39B UVRAG TMPRSS2 TRIM10 OTUD5 MX1 PDCD1LG2 NPC1 CLDN1 CD36 CD180 TAB2 ICAM1 PF4 NECTIN4 ITIH4 MAPK14 KLK3 BCL10 TF RPS6KA3 WDR83 CHD1 ZNF502 PELI1 CDC73 NUCKS1 MARCHF2 CCL8 TNFSF4 INSR WNT5A PAF1 SRR CDK4 CHMP4B SERPINE1 TRIM14 RAB7A PRKN CFL1 MALT1 CD6 LRRC15 CTDP1 EPS15 H2BC11 CYP27B1 THOC5 CCNK FAU MAPKAPK3 PPIB FCER2 HPN CDK9 IRF3 RNASE7 IRAK1 CCR5 CLDN6 FBXL2 ERBIN MYD88 TPCN2 THOC3 F2R CD4 CFHR5 TRIM35 IL23R UPF1 DAG1 PDCD4 TFAP4 TRIM15 CAV2 S100A8 GCH1 IFNG CD209 ADAM17 GAPDH PLCG2 EXOC7 VPS18 FER NFKBIA IL6 HSP90AB1 MID2 PLA2G1B EXOC2 CHMP2B SFTPD IRAK3 NLRP7 PLA2G6 CLPB APCS PHB2 IL37 RAB9A TLR4 F2RL1 TBXA2R TAF11 GFI1 MAPK1 LIAS TNFAIP3 ZNF639 IDO1 AXL CTR9 TRIM11 TIRAP OAS1 AGTR1 YTHDC2 PML POU2F3 BPIFA1 ABL1 NOD2 JAK2 SYK CD81 KLK5 SNW1 FCN3 DEFB1 ANKRD1 SBNO2 TBC1D20 NR1H4 JCHAIN THOC1 DYNLT1 CLEC4G HS3ST5 LTF HDAC1 STAP1 AVP THOC2 XBP1 PSMC3 PGC CACTIN TNFRSF11A TRAF6 AHSG EP300 CD80 F2 CCNT1 HYAL2 NFKBIB NR1D1 IL10 IL12B TSG101 NLRP1 CLEC7A FGB SLC11A1 FCN1 PHB1 TNIP1 AVPR1B PIKFYVE TRIM32 PLG GSN CH25H DEFA1B HRG NUGGC NR1H3 LDOC1 TRIM6 SNCA REST TRIM41 ZC3H12A NOCT SMARCB1 TRIM13 GAS6 DDB1 TRIM26 ZFP36 CTSB IFI27 ZDHHC1 TRIM68 CD96 PSMB8 CTSL PTAFR MAPK3 TNFRSF1B PTX3 XPR1 SLC3A2 HAVCR2 TRIM8 TRIM28 RELA UMOD CD86 VAMP8 TRIM22 NOS2 PLAA FMR1 VIM PYCARD CSF1R PDE4B P4HB AKAP8 NECTIN2 KCNJ8 SP1 SLPI SENP7 SAP30 S100A14 DHCR24 PLSCR4 SIVA1 VAPA DUSP10 TYRO3 PTGFR THOC6 NFKB1 FUCA2 GRK2 APOE RARA PTGIR RRP1B LEF1 INS TNIP3 ACE2 DEFA4 MAPK8 TMEM41B SIGLEC1 ADH5 LBP TNF ELANE FN1 TRIM59 SAP30BP TARDBP CHMP6 TUSC2 RIPK2 PTGER1 KLRK1 PTGER4 IL12A HLA-E RNF135 TRIM38 PRF1 REG3G CHMP2A VPS37B IRF8 SCARB1 RNASE6 GIT1 NFKBIL1 TRIM21 PC RHOA HP

Column: 41467_2026_78365_MOESM6_ESM.xlsx-Sheet1-Wound_Healing
Genes (365): ANXA8 FBLN1 PLAU GP6 ADRA2B MACF1 F11R ANXA2 PDIA3 PTGER4 P2RY1 DDR1 FGL1 HRAS FERMT2 RAP2B ADRA2A CX3CL1 MTOR GP1BA WNT5A F8 DCBLD2 EPB41L4B LYST COL5A1 PTK2 SLC12A2 PRKCD CAV1 PDGFRA C1QTNF1 CHMP4C ENG CCM2L WNT3A CELSR1 XBP1 PRKCE APOH PDCD10 HMGB1 PLAT PLG TUBB1 LNPK F2R CTSG CHMP4B PRSS56 IL6 FCER1G EMILIN2 AJUBA GATA4 GP1BB COMP CASK SYK VPS4B F10 GPX1 PPARD JAK2 CORO1B FGB SERPINA10 F2RL3 CLDN1 MAP3K1 REG3A GPR4 DMTN GNA13 VTN FERMT1 F12 AP3B1 ANXA5 CHMP5 PTEN P2RX1 CLDN4 CFH AXL MUC16 KLKB1 FUNDC2 AGER CHMP1A ARFGEF1 PTK7 IL1A CFLAR VPS33B UBASH3B CD109 TLR4 SRSF6 HPSE MERTK CLDN19 PRKCA PDPN MRTFA ALOX12 TNFRSF12A DRD5 CHMP2B F3 SYT11 GRHL3 INSL3 HPS5 CXADR TNF CEACAM1 ADTRP PARD3 SERPING1 HRG MFSD2B SCNN1G CCR2 F2RL2 TEC SMOC2 ERBB2 ITGB3 F9 SHH MMRN1 PRKCQ REG3G CD9 TOR1A RREB1 TPM1 CAV3 AJAP1 THBS1 ITGB1 IL6R KDR LYN CHMP7 PRKG1 NLRP6 CHMP6 COL3A1 FERMT3 PPARA ST3GAL4 CNN2 VWF PIK3CB CLEC10A MSX2 EPHB2 P2RY12 TYRO3 VPS4A PLEK PAK1 STXBP1 PPL FZD7 PROC PHLDB2 FGFR1OP2 FGF10 F11 CARMIL2 MYLK SNAI2 MYH9 ELK3 ADRA2C HMOX1 ENTPD2 CLDN3 MYOZ1 BLOC1S6 SLC11A1 LRG1 ARHGAP24 CXCR4 GP5 NRG1 RAB27A KNG1 NFATC1 GATA2 TSPAN9 TMEFF2 EPPK1 NDNF PRCP S100A10 PROCR CPB2 CD36 WNT4 DUOX2 SERPINE2 SRF CCL2 EXT1 PDGFB CADM4 SYTL4 FN1 SCRIB VEGFA PAPSS2 HIF1A YAP1 ALOX15 PROS1 CASP7 F13A1 PPIA SYT7 NPR2 TIMP1 TSKU MYOF DSP BLOC1S4 F2RL1 KRT6A DYSF ENTPD1 FOXA2 JAML NOG AQP1 TFPI2 HPS4 PLEC STXBP3 PLA2G4A ADIPOR2 CD44 ITGB6 MPIG6B PPARG ANXA6 TREML1 GAS6 SLC6A4 TPSAB1 KANK1 CCN1 PTPRJ CDKN1A CD151 SMPD1 ACTG1 FGF2 TXK MYH2 ANXA1 ANO6 MIA3 SH2B3 VKORC1 CLASP1 HPS1 PIP5K1C ABI3BP ALOX5 FZD6 B4GALT1 CLASP2 FOXC2 VANGL2 SERPINE1 FLNA EVPL DTNBP1 DDR2 THBD IGF1 ARHGEF19 VIL1 F5 CRK PDGFA GNAS PECAM1 TAFA5 PLPP3 APOE BNC1 WNT7A NACA GP9 DST FGF1 CHMP2A STARD13 SDC4 PLET1 FGA ADAMTS13 SELP PEAR1 CCN4 GATA1 MYH10 POU2F3 DUOX1 HNF4A BLOC1S3 PRDX2 PDIA2 MMP12 CD40LG F7 WFDC1 SCNN1B ARHGAP35 TFPI F2 NBEAL2 C1GALT1C1 EVL CHMP1B CLEC7A SMAD3 PDIA4 FER1L5 PLAUR ARL8B NFE2L2 TBXA2R TSPAN32 NOTCH2 NF1 SLC7A11 PROZ RAB3A GNAQ ADAMTS18 F13B PTPN6 HPS6 ENPP4 FGG HGFAC FKBP10 TRIM72 SERPIND1 SERPINC1 S100A9 VEGFB HBEGF SLC4A1 TSPAN8 AHNAK UBASH3A SERPINF2 ACVRL1 FNTB

Column: 41467_2026_78365_MOESM8_ESM.xlsx-Sheet1-Antibody
Genes (9): CD27 CD28 IL3RA FCGR3B CD8A CCR7 CD4 CD14 FAS

Column: 41467_2026_78365_MOESM11_ESM.xlsx-Figure_9A-Analyte; 41467_2026_78365_MOESM11_ESM.xlsx-Supplemental_Fig_1B-Analyte
Genes (16): CXCL2 TNF IL13 IL10 CCL20 BDNF CXCL11 CXCL10 VEGFA IL6 CD40LG CXCL13 CCL2 GZMB CD274 CCL5

Column: 41467_2026_78365_MOESM11_ESM.xlsx-Figure_9B-Analyte
Genes (10): CCL2 CXCL2 TNF CXCL13 IL6 CD40LG CCL20 IL13 CD274 CXCL11

Column: 41467_2026_78365_MOESM11_ESM.xlsx-Figure_9D-Analyte
Genes (5): CD40LG GZMB CCL20 CD274 CCL2
